Paper: PMC12326873
Source: Rummagene, which extracts columns of genes from supplementary tables. Genes are given as human symbols even where the study used another organism, and not in the table's order.

Column: 13287_2025_4542_MOESM1_ESM.docx-1-Gene
Genes (8): YWHAZ, MMP3, TIMP1, COL10A1, GAPDH, MMP1, TNFAIP6, COMP
